Paper: PMC12528611
Source: Rummagene, which extracts columns of genes from supplementary tables. Genes are given as human symbols even where the study used another organism, and not in the table's order.

Column: 43556_2025_309_MOESM1_ESM.docx-0-SwissTargetPrediction_1
Genes (94): MPI GCGR MKNK2 MAP2K1 ALK DRD2 PTK2B HSPA8 NPY5R ADORA2B PRKCA NOX4 GRK6 GPR84 ERCC5 PTGS2 HSP90B1 PRKCG NOS2 PRKCE PIK3CA THRB PTK6 CA12 DUSP3 CCR4 CNOT7 PTPN1 HDAC1 ALOX5 RAF1 CBR1 MTOR DHODH PIK3CG KCNMA1 ADORA1 GLO1 ROCK2 IGFBP3 PDE5A CXCR2 PRKCB MMP9 EGLN1 MMP1 MKNK1 LCK ALPL MPL FLT3 PTGES CYP19A1 PPARG BCL2 GSK3B CA6 MMP2 FOLH1 CA2 SORT1 PDE10A IKBKB SLC29A1 HSP90AA1 DNASE1L3 PRKAA1 FEN1 SLC22A12 VEGFA HSP90AB1 CA4 HSD17B1 TLR9 MT-ND4 SCN9A PDE4D ADORA2A MMP8 CNR2 LIG1 CXCR1 ADORA3 PTPN11 CA1 EGLN3 ERN1 HSPA1A COMT PSMG3 CA9 KDM4C THRA GPR35
